Paper: PMC10698937
Gene lists read by software from the paper's tables and supplementary files (Rummagene). Names were converted to human gene symbols, whatever the organism studied; row order is not kept.

Column: 13054_2023_4763_MOESM3_ESM.xlsx-Supplementary_Table_S3-Unnamed_1
Caption: characteristics of each autoimmune disease, and we presented these aggregated data in Additional file **3**  Additional file 3: Table
Genes (632): AARS2 ABCB1 ABT1 ACACB ACER3 ACO2 ACOXL ACSS2 ACTR2 ADAM30 ADCY3 ADCY8 ADIPOQ ADRA1D AEN AFF3 AGBL2 AHI1 AHNAK2 AIRE ANKH ANKRD55 ANKS1A ANKS1B ANTXR2 ANXA11 ANXA6 ARAP1 ARHGAP26 ARHGAP31 ARHGEF2 ARHGEF28 ARID3A ARID5B ARPC2 ASCC2 ATG16L1 ATG5 ATP2C2 ATP8B4 ATXN2 B4GALT6 BACH2 BANK1 BASP1 BCAP29 BCL10 BCL2L11 BDKRB2 BLK BLM BLTP1 BRAP BRD2 BRD7 BSN BTN2A2 BTN3A1 BTNL2 C17orf67 C19orf38 C1orf116 C1orf141 C8orf34 C8orf89 CACNG5 CADM3 CAMK2A CAPSL CARD14 CARMIL1 CARS1 CASP3 CCDC116 CCDC6 CCDC88B CCHCR1 CCL11 CCL17 CCL21 CCR1 CCR2 CCR3 CCR6 CD200 CD200R1L CD226 CD244 CD247 CD274 CD28 CD40 CD58 CD6 CD80 CD86 CDC37 CDH4 CDHR5 CDK12 CDK6 CDKAL1 CEMIP2 CEP128 CIITA CIT CLEC16A CMTM6 CNTN4 CNTNAP2 COG6 COL13A1 COPZ2 COQ8B CPEB4 CPNE4 CREM CRTC3 CRYBA4 CRYL1 CSF2RB CSK CTIF CTLA4 CTNNA2 CTRB1 CTSH CUL2 CUL5 CX3CR1 CXCR5 CYLD CYP21A2 CYTH1 DAP DCBLD1 DDAH1 DDR1 DDX39B DENND1B DGKD DHX16 DHX58 DKKL1 DLGAP1 DNAI4 DNMT3A DNMT3B DNMT3L DOCK3 DOCK5 DOT1L DPH5 DSE DUSP16 EFHC1 EIF4H ELMO1 ELOVL5 EMSY ENTPD7 EOMES EPHA6 EPO EPS15L1 ERAP1 ERAP2 ERBB3 ERC2 ETS1 ETV7 EVI5 EXO1 EXOC2 EXOC3L4 FADS2 FAM117B FAM167A FAM177A1 FAM193A FAP FCGR2A FCRL1 FCRL3 FCRLA FEZF2 FIBP FIGNL1 FLACC1 FNDC3A FOS FOSL2 FRMD4B FUT2 FYB1 GABBR1 GAL3ST2 GALC GALNT17 GATA3 GCKR GLB1 GLI3 GLYAT GNA12 GNA15 GNAI2 GNB1 GON4L GOT1 GPANK1 GPR137 GPR35 GPR65 GPSM1 GRB2 GRP GTF2I GTF2IRD1 GUCY1B1 H3C3 H3C6 HBS1L HDAC7 HEATR3 HFE HGFAC HLA-A HLA-B HLA-DMA HLA-DMB HLA-DPA1 HLA-DPB1 HLA-DQA1 HLA-DQB1 HLA-DQB3 HLA-DRA HLA-DRB1 HLA-F HLA-G HM13 HORMAD2 HSPA6 IBA57 ICOS IFI30 IFIH1 IFITM3 IFNGR2 IFT172 IFT46 IGF2 IKZF1 IKZF2 IKZF3 IL10 IL10RA IL12B IL12RB2 IL19 IL1R2 IL23R IL27 IL2RA IL33R IL38 IL6R IL7 IL7R ILF3 ILRUN INAVA INPP5B INTS11 IP6K1 IP6K3 IPMK IQCB1 IQCJ-SCHIP1 IQGAP1 IRF1 IRF4 IRF5 IRGM ITGAL ITGAM ITGB8 ITLN1 ITPKA ITPR3 JAK2 JAZF1 JDP2 JMJD7-PLA2G4B JMY KALRN KANK2 KAZN KCNE4 KCNMA1 KEAP1 KIF5A KIR3DL2 KIRREL3 KLHL25 KPNA2 KSR1 KXD1 LACC1 LARGE2 LARS2 LBH LCE3A LCP1 LIN28B LINGO2 LITAF LMNB1 LOC105379561 LPP LRP1B LRP5 LRRK1 LRRK2 LSM14A LSP1 LST1 LTA LTBP1 LTBR LY75-CD302 MACIR MAML2 MAN1C1 MANBA MAP3K8 MAPK1 MAPK3 MAPT MARK3 MGAT5 MGST3 MICB MMEL1 MRPL3 MSH5 MSI2 MST1 MTF1 MTX1 MUC19 MUC22 MYO1D NAA25 NAB1 NADSYN1 NAV2 NCF2 NCF4 NCR3 NDFIP1 NEK6 NEU2 NFATC1 NFATC2IP NFIA NFKB1 NFKBIL1 NIBAN1 NINJ2 NIPBL NOD2 NOS2 NOTCH1 NOTCH4 NR5A2 NSG2 NTRK1 NUPR1 NUTF2 NWD2 NXPE1 OR12D3 OR5B21 OR5V1 OS9 OSER1 OSMR PADI2 PADI4 PALD1 PARK7 PARVA PCP4 PCSK1 PFKFB3 PGM1 PHACTR2 PHGDH PHTF1 PIP5K1C PITPNM2 PKIG PLA2G4A PLAU PLCL1 PLCL2 PLD4 PLEK PLEKHG5 PLEKHH2 PLOD1 PNPLA1 POU2AF3 POU5F1 PPARGC1B PPBP PPIL4 PPP1R11 PPP5C PPP6R1 PRELID2 PRICKLE1 PRKCB PRKCH PRKCQ PRR5L PRRC2A PRSS54 PSMA6 PSORS1C1 PTGIR PTGS2 PTK2B PTPN2 PTPN22 PTPRC PTPRK PTPRO PUS10 PXT1 QTRT1 R3HDM2 RAC2 RAD51B RARB RASGRP1 RBM17 RCAN1 RELA REV3L RGL1 RGS1 RGS14 RMI2 RNF145 RNF186 RNH1 RNLS RORC RP1 RPAP2 RPL3 RPS10-NUDT3 RPS6KA4 RSBN1 RUNX1 RUNX3 SBF2 SBNO2 SCIMP SCUBE1 SDF4 SELENBP1 SEMA4F SERBP1 SERPINE2 SFMBT1 SFTA2 SGF29 SGK1 SH2B1 SH2B3 SHC4 SHISA5 SIAH2 SIGLEC6 SKAP2 SLAIN2 SLAMF6 SLC15A4 SLC17A2 SLC17A4 SLC1A5 SLC22A23 SLC22A4 SLC26A1 SLC2A13 SLC2A2 SLC2A4RG SLC39A11 SLC44A2 SLC7A10 SLC7A6 SLC9A4 SLC9A8 SLIT3 SLMAP SMAD3 SMARCE1 SMG7 SMURF1 SMYD3 SNAPC4 SNN SOX6 SP140 SP140L SPATA31F1 SPMIP7 SPRED2 ST7L ST8SIA4 STAG1 STAT3 STAT4 STK25 STK39 SUFU SULT1A1 SWAP70 SYMPK SYNGR1 TAB2 TAGAP TAPBP TASOR TBC1D16 TBC1D22B TCF7 TCP11 TERT TET2 TET3 TGFBR3 THADA THEMIS TIAM1 TIMMDC1 TKT TMEM131 TMEM151B TMEM207 TMEM258 TNFRSF14 TNFRSF1A TNFRSF1B TNFRSF6B TNFRSF9 TNFSF14 TNFSF15 TNFSF4 TNFSF8 TNFSF9 TNIP1 TNPO3 TNXB TPD52 TPRA1 TRAF1 TRAF3IP2 TRAF6 TRAM2 TRIM31 TRIM38 TRIM9 TRMT11 TSBP1 TSFM TSNARE1 TSPAN14 TTC33 TTLL10 TUBD1 TUBGCP6 TUFT1 TXNDC11 TYK2 UBAC2 UBASH3A UBE2L3 UPK3A USP1 USP34 USP8 VANGL2 VARS1 VCAM1 VMP1 VWA7 WDFY4 WDR46 WDR70 WHR1 WIPF2 WNT2 WNT2B WWOX YAF2 YDJC ZBED5 ZBTB38 ZC2HC1A ZFHX3 ZFP36L1 ZFP57 ZFP90 ZKSCAN3 ZMIZ1 ZNF165 ZNF184 ZNF335 ZNF362 ZNF365 ZNF629 ZNF668 ZNF687 ZNF689 ZNF804A ZNF831 ZNF875 ZPBP2

Column: 13054_2023_4763_MOESM3_ESM.xlsx-Supplementary_Table_S4-Unnamed_1
Caption: characteristics of each autoimmune disease, and we presented these aggregated data in Additional file **3**  Additional file 3: Table
Genes (538): ABCB5 ACAP1 ACOXL ACTB ACTL6B ACY3 ADAD1 ADAM22 ADRA1B AFDN AFF3 AGO2 AIF1 AIRE AKAP11 ALDH5A1 AMBRA1 ANAPC1 ANKRD36C ANKRD52 ANKRD55 ANKS1A APOBR ARHGEF10L ARID5B ARL4C ARMC12 ASAP2 ASCL2 ATAD3A ATF3 ATL3 ATP5MG B3GNT2 B4GALNT2 BACH2 BARD1 BCL11A BICD2 BLK BNIP5 BPNT2 BRD2 BRD7 BRPF3 BTBD9 BTG1 BTN1A1 BTN3A2 BTNL2 C11orf86 C17orf67 C18orf54 C2 C5 C6orf62 C8A C8orf89 CACHD1 CARMIL1 CCDC167 CCDC171 CCDC88B CCL22 CCR3 CCR6 CCZ1 CCZ1B CD226 CD28 CD40 CD44 CD58 CD86 CDC42 CDH13 CDH23 CDKAL1 CDKN1A CDS1 CELF4 CELSR1 CENPW CES4A CFAP52 CH25H CHI3L2 CHIA CHRM3 CHURC1 CITED2 CLEC16A CLEC1A CLIP2 CNNM2 CNTNAP2 CNTNAP5 COG6 COL11A2 COL13A1 COLEC10 COMMD1 COX7B2 CPNE5 CPVL CRB1 CSRNP3 CTLA4 CTSH CTTNBP2NL CUL2 DAB2 DAGLA DAXX DAZL DCDC2 DDR1 DDX25 DENND1A DLD DMAC1 DMRT2 DNAH17 DNAH5 DNAH8 DNAI1 DNAJB9 DNAJC24 DNMT3B DRC4 DSE DSG4 DYNAP EBF1 EFNA5 EFS ELF1 ELK4 ELMO1 EMILIN1 EMP2 EMSY EPS15L1 ERAP1 ERRFI1 ETS1 ETV1 ETV7 EVI5 EXOC2 EXOC3L4 EYA2 EZH1 FADS2 FAM76B FASLG FBRSL1 FBXL18 FCGR2A FGD2 FHDC1 FKBP5 FLOT1 FOSL2 FOXK1 FOXP1 FRAS1 FUT8 FZD7 GABBR1 GABRB1 GALNT13 GALR1 GATA4 GBX1 GCG GDF5 GLIS3 GNG4 GPC5 GPLD1 GPR35 GPT2 GPX5 GPX6 GRM4 GRXCR1 GTF2IRD1 H1-2 H1-4 H1-6 H2AC6 H2BC1 H2BC11 H2BC9 H3C10 H3C7 H3C8 H4C13 H4C8 HAND2 HAS2 HDGFL1 HLA-A HLA-B HLA-C HLA-DMB HLA-DOA HLA-DOB HLA-DPA1 HLA-DPB1 HLA-DQA1 HLA-DQA2 HLA-DQB1 HLA-DRA HLA-DRB1 HLA-E HLA-F HLA-G HMGN4 HNF1A HNF4A HS6ST3 HSD17B13 IER3 IFI30 IFIH1 IFNAR1 IFNL3 IFNLR1 IGF1 IGF2 IKZF3 IL10 IL12A IL12B IL12RB2 IL13 IL17REL IL19 IL21 IL23R IL2RA IL4R INPP5B IQCB1 IRF4 IRF5 IRGM ISX ITGA9 ITGAM ITPR3 JARID2 KAT8 KDM5B KIAA0319 KIAA2012 KIF21B KIZ KLF4 KRT222 KRT23 L3MBTL4 LDLRAD3 LDLRAP1 LEMD1 LEMD2 LHFPL5 LPP LRP2 LSAMP LSMEM1 LTA LTA4H LURAP1L MAGI1 MAGI3 MAMSTR MAP3K8 MAPK13 MAPK14 MAPK3 MAPKAPK2 MAPKAPK5 MAS1L MC1R MCCD1 MDGA1 MDGA2 MGAT5 MICA MICB MIER1 MLN MMEL1 MPP4 MRPL39 MRS2 MST1 MTMR3 MTPN MUC21 MUC22 MYO3B N4BP2 NAALADL2 NAB1 NALF1 NCOA6 NCR3 NEDD4L NEK6 NFIA NFKBIA NFKBIZ NKD1 NKX2-3 NMBR NMNAT2 NOS2 NOTCH2 NOTCH4 NPEPPS NR3C1 NRSN1 NTMT2 OCM OLFML3 OLIG3 OPRD1 OPRL1 OR14J1 OR2B2 OR2B3 OR4C12 OR5V1 OR8K5 OTOL1 OTUD3 PACSIN1 PAPOLG PCDH15 PDGFB PDHA2 PDXK PGBD1 PGM1 PIEZO2 PIM1 PKDCC PLA2G4A PLCL1 PLXNA2 PLXNC1 PMAIP1 POLR1H POM121C POM121L2 POMZP3 POU3F1 POU5F1 PPA2 PPARD PPARG PPCS PPM1J PPP1R10 PRDM13 PREP PRF1 PRKCE PRKCH PRKD2 PRKG1 PRL PRR15L PRR5L PRSS16 PRXL2B PSMB9 PSMG1 PTPN2 PTPN22 PTPRN2 PTS PUSL1 PXT1 QKI RAB27B RAB3C RABEP2 RAC1 RAD51B RADIL RANBP6 RBAK-RBAKDN RBM17 RBPJ REEP3 REL RELB RGS1 RGS14 RGS3 RGSL1 RHOG RHOH RING1 RIPOR2 RMI2 RNF216 RNF39 RNLS ROBO1 RPP21 RPRM RPS10 RPS6KA4 RRP15 RSBN1 RSPH3 RSRP1 RTL1 RUNX1 RUNX2 RUNX3 RWDD3 SAYSD1 SBNO2 SCAND3 SCG5 SCGN SCHIP1 SDK1 SEC16B SEC22B SERBP1 SH2B3 SHC2 SIRPG SKAP2 SKIC2 SLC16A1 SLC17A2 SLC17A3 SLC24A3 SLC29A4 SLC3A2 SLC6A17 SLC6A7 SMARCA4 SNX29 SOX4 SPATA2 SPDEF SPEF2 SPSB1 SPTLC3 SRPK1 SRRM4 SST STAT3 STAT4 STC1 STMN3 SUCLG1 SYNGAP1 SYT6 TAGAP TASOR2 TBC1D22B TEAD3 TFEB THBS2 THEMIS TMEM132C TMEM268 TNFAIP3 TNFSF14 TNFSF15 TNFSF18 TNIP1 TNIP3 TNRC18 TNXB TRAF3IP2 TRAM2 TRIM26 TRIM27 TRIM38 TRIM56 TSBP1 TSPAN3 TTC33 TULP1 TXNRD1 TYK2 UBAC2 UBASH3A UBE2E2 UBE2E3 UBLCP1 UFL1 UGT8 UMOD UNC45A UQCC2 USP47 VAMP4 VARS1 VPS52 VWA8 WHR1 WIPI2 WNT2 WNT7B WSCD1 WWOX ZBTB16 ZBTB40 ZBTB9 ZC3H12A ZC3H12C ZFAT ZFP57 ZKSCAN3 ZKSCAN8 ZMIZ1 ZNF165 ZNF184 ZNF311 ZNF322 ZNF365 ZNF438 ZNF485 ZNF76 ZSWIM2

Column: 13054_2023_4763_MOESM3_ESM.xlsx-Supplementary_Table_S16-Unnamed_1
Caption: characteristics of each autoimmune disease, and we presented these aggregated data in Additional file **3**  Additional file 3: Table
Genes (49): AARD ADAMTS3 AJAP1 ANKEF1 ANTXR1 CCSER1 CMC2 CREBBP CTNNA3 DAB1 DZIP3 ELOVL4 FBLN1 GALNT11 GIPC2 GRID1 H6PD HLA-DQB1 INSC KIAA1217 KYNU LSAMP LUZP1 MYLK NPAS3 ODF2 PER2 PLCE1 PROK2 PSMD12 PTPRK RNASE1 RPS27L SCIN SEC16B SHISA9 SLC24A2 SLCO3A1 SLIT3 SORCS2 SPATA31C2 STRIP1 TCERG1L TEX264 THEMIS TMEM207 TOM1L1 UMAD1 ZFP57
